Source: Rummagene, which extracts columns of genes from supplementary tables. Genes are given as human symbols even where the study used another organism, and not in the table's order.

Genes (39): ADARB1, BGLAP, CD24, CIDEC, COL1A1, CRYAB, DDIT4, DLX5, FBN2, FMO3, FOXO1, GPD1L, GPR68, HAS2, HES4, IFITM1, JAM2, LEPR, LMCD1, MAOA, NRG1, NT5E, OLFML3, OMD, PHLDA1, PPARG, PPP1R14A, PTTG2, RAP2A, RUNX2, SAA1, SP7, SPP1, SUSD2, TFPI2, TIMP4, TRNP1, UHRF1, VSIR
Column: 41419_2019_1876_MOESM1_ESM.docx-0-Gene_Symbol
Caption: β-actin was used for normalization. The sequences of the primers are listed in Table **S1**  Supplementary

Paper: PMC6733937
